Paper: PMC3464384
Source: Rummagene, which extracts columns of genes from supplementary tables. Genes are given as human symbols even where the study used another organism, and not in the table's order.

Column: 10856_2012_Article_4669.nxml--Scaffold_designation
Caption: a dual-source dual-power electrospinning (DSDPES) technique was developed for various bicomponent fibrous structures [30, 3**1**]  Composition of solutions and emulsions for mono- and bicomponent scaffoldsrhBMP-2/PDLLA ComponentWater phaseF1F2F3F4F5F6F7
Genes (5): F2, F5, F7, ATP5PF, F3
